Paper: PMC13643296
Source: Rummagene, which extracts columns of genes from supplementary tables. Genes are given as human symbols even where the study used another organism, and not in the table's order.

Column: pnas.2614237123.sd03.xlsx-Sheet1-Unnamed_1
Genes (618): CWC25, CKAP4, ACACA, SLC14A1, RUSF1, MCMBP, H6PD, S100A4, DHRSX, BCCIP, FBLIM1, NDUFS5, CNDP2, NDUFA12, GSTP1, GLRX, ACAA2, HSD17B2, PHAX, KDM1A, GINS4, UQCRQ, DOCK10, RAB20, FAT1, NPC2, LIG1, SMARCA5, SYTL2, SPTLC2, STK26, NOB1, NCAPG2, MCTS1, PROSER2, HBA1, PISD, PSRC1, PDP1, EPM2AIP1, S100A2, CCDC85C, DDA1, NES, PYGL, APRT, FKBP14, SYTL4, CARS2, HKDC1, EEFSEC, PSAT1, CPPED1, LENG1, TCAF1, NDUFS6, SCLY, SDC4, KIF15, IL13RA1, EPHA4, SNUPN, RACGAP1, LSR, UBLCP1, SH3BGRL3, SNRPB2, ALG2, FSCN1, RNF213, JMJD6, ARMCX3, GDI1, NQO2, PIR, TEX30, KDSR, CDK6, NMNAT1, ELAC2, MYH10, MXRA8, RAB38, DKK1, EMD, NDUFV1, SPAG5, SAV1, CHKA, PANK4, COX5B, F13A1, RAC2, VPS4B, TOP2A, AIFM1, TXNRD1, ZNF114, ATP5IF1, UQCRC2, TP53, SORT1, MECP2, NIP7, BRD4, PLK1, NAXD, ALG9, PLAT, ID1, CDK12, IL6ST, SHMT1, APOBEC3B, ARAP1, SDR16C5, EED, PKP2, MAPRE1, NACC1, LANCL2, ZNF622, TXLNG, CHST11, STXBP2, BST2, BRCA1, HSPE1, CGGBP1, PDLIM5, NUSAP1, LPCAT3, IDH2, BLOC1S3, DUT, NSMCE4A, SNRPB, CTDSPL2, GLB1, GIGYF2, SDC2, DVL2, MLPH, RB1, CDK5RAP3, NDE1, KRT81, XPO5, EZH2, FAF2, CYP2S1, CRAT, REX1BD, NRP1, YBX1, PPME1, KCTD12, GPX8, ANTXR2, RXRA, FAH, CA2, TNS4, RNF113A, MRPS15, FUNDC2, CASP6, ASPH, SLC30A9, IMPA1, YBX3, AK2, UQCRB, KIF20A, PHLDB2, LAYN, KIF11, PITHD1, MCAM, ZDHHC6, AGFG1, SLAMF7, LPXN, DCXR, PFDN2, IGF2BP3, RPP25, WDR45, HMGB2, SCRN3, MISP, WIPF2, SERPINB9, ENO2, ZNF326, HS1BP3, FARP1, NUDCD2, DPYD, TDP1, TRAF6, PTPN2, GMDS, LRPAP1, DPYSL3, ME2, FUT8, BCAR3, PPFIBP2, GORASP2, ZC3H8, ANKRD44, CDR2L, MAGED2, IDH1, STK39, PHF19, TRIM34, NDUFB4, PC, NDUFS1, MTMR1, TNS3, CEMIP2, COX5A, G6PD, CTH, MAPK3, BMP4, RAB27B, RPS16, DNAJB2, TTI1, EPHB2, SAR1A, MELK, TMUB2, TNFRSF21, ARHGAP23, CYB5A, LMCD1, RCSD1, WDR55, DNAJC15, ADI1, EIF4A3, CSK, COQ8A, KNSTRN, TMEM200B, CCDC90B, PLAU, BASP1, RIOK3, ARMC9, GM2A, SGCE, RAD51, DERPC, HCFC2, DNMT1, KYNU, ZMAT2, TANK, OXCT1, DCTD, MAGOH, COLGALT2, AHCTF1, TSPYL5, SOD2, ITGB2, HMCES, MRPS12, XPOT, ARMC1, PRPF19, CLGN, PLEKHB2, CHEK1, BCKDHA, NUDT16L1, KRT8, TEDC1, UQCRC1, CKAP2, RNF149, TP53BP1, ARMCX1, VPS26B, IRF2BPL, MKI67, NHERF1, HSPB8, PPP1R7, CTPS2, KPNA2, AKR1A1, DIS3L2, INTS7, IL18, MEPCE, SMC6, CAV1, PTK7, DPYSL2, CELF2, MYO1B, MBD3, FKBP7, DDI2, PPIL2, COX6C, KCTD14, CCPG1, TMX3, EVPL, PSMC3IP, CCND3, CCNB2, RPA1, APEX1, PDLIM2, CENPU, ALDH3A1, RPL35, KIF20B, CIB1, PLIN2, SPINT1, BCAM, CHIC2, UBE2C, ARL6IP4, RXRB, MAP3K20, TUFM, TRIM14, RPA2, PCIF1, SYAP1, SPRY4, ACOX1, TYMS, ZFYVE28, PTPRE, MOCS3, VPS29, PHF6, FBXO2, AUP1, TIMM50, COX6B1, RPL27A, MACO1, GRIPAP1, PARP2, PPL, PLEKHA7, PLEKHF1, OAS2, CBR3, RAB9A, GNL1, S100A16, GSTM1, PLEKHA3, PUM2, RPL31, NUMA1, ERGIC1, TPM1, ATP2B1, FUCA2, CSGALNACT2, KIN, TLE3, STXBP6, NFXL1, BLVRB, TECR, KIFC1, CYB5B, HPS3, PPCS, DNPEP, DPH7, HSPB1, SDE2, CDCA3, ALDOC, FAM114A1, AURKA, VRK1, FAM120B, SUZ12, ADGRE5, STEAP3, MTO1, ZFP36L1, ANLN, HNMT, CCN2, STK3, TPX2, NAPB, SHKBP1, TM7SF3, MRPS24, TNS2, LAMB2, THBS1, LCP1, ANKRD50, SNCG, MAFG, TAF15, CDC42EP1, FMR1, ISG20, SDSL, KIF4A, CSF2RA, HELLS, GTF2I, SIAE, CCNA2, GMPPA, NDUFA13, SLC29A1, TIMM13, NECAP2, PNKP, DLGAP5, PAK4, DNAJB11, KIF23, USP16, CDK2, CAVIN3, CYCS, CAMK2G, DTX2, SERPINH1, HSPD1, WDR83, PYCARD, AKR1C3, MORF4L1, FAHD2A, USP11, DARS2, CCS, SEH1L, MVP, HSPA2, CDC40, FADS2, POLR2J, GNAI3, PCM1, DUSP4, KIFBP, LAMTOR1, TNFAIP2, SERPINB8, TTK, SMU1, COA3, TXNL1, MOSPD2, EPB41L2, RAB18, UGDH, MAPKAPK3, STBD1, DCAF1, SYNE3, PTGR1, AP1M1, NIF3L1, RND3, OXSM, COX7A2L, THTPA, PEG10, EFHD1, ACVR1, TALDO1, TYSND1, CALB2, EDIL3, ITPK1, LIX1L, DBN1, MINPP1, BAIAP2L1, SNTB1, EPB41, ANXA3, RRM1, TRAF1, HMG20B, HSD17B10, DNAJC2, PCLAF, UHRF1, NLE1, AURKB, VPS37B, SEMA4B, SQSTM1, HADH, ASS1, COPS7B, ACOT7, KCNN4, LIPA, FADS1, CFAP20, CASP4, RPS14, PLRG1, ADGRG1, CENPF, DDX60, GSTM3, GPC1, RBMS2, FLYWCH2, USP4, HSCB, TIMP3, TK1, CEP43, LGMN, PFDN1, CPVL, DNAJC10, LIMS1, FASN, TMT1A, PSMB10, IRGQ, BIN1, LCMT1, RBM47, IRF2BP2, ALDH1B1, TMEM156, ZNF511, ERCC6L, MOV10, FLNA, TOR4A, TRIML2, ARHGEF28, TRIM21, P3H2, TGM2, TST, YRDC, LAMA5, FHL2, NDUFA8, PEF1, PITPNM3, SCAMP1, PM20D2, FHL3, NCK2, DIMT1, TACC3, IRF2BP1, ALDH2, MRPL15, NSDHL, POMGNT1, KIF7, BAZ2A, SRPK1, PRKRA, POLD1, PHLDB1, MICB, UEVLD, EEF1B2, ITGB4, PRMT1, MARCKS, NARS1, REEP5, H1-4, KIFC3, NDUFA7, RCOR1, PCBP2, DSP, REPS2, RELL1, P3H1, ITGA2, MAD2L1, UBA3, ADNP, LMAN1, METTL17, EIF1B, FXR2, MELTF, FAM111A, KRT80, RBM45, MBLAC2, NDUFA10, SCP2, ARG2, PPP3R1

Column: pnas.2614237123.sd04.xlsx-Sheet1-Dataset_S4_Cytoplasmic_RPA2-RIP_targets_in_MDA-231_cells
Genes (51): CHERP, IQGAP3, SEC16A, ADAM19, CFB, SKI, TET3, CNOT12, SETD1B, MSN, ASH1L, CENPF, LOXL2, FSTL3, SCAMP4, CENPE, SETX, SERPINE1, SNAPC4, SCAF1, PPP1R15A, PLXNA2, BRD4, MEGF8, SART1, SIK1, RPS16, HSF1, TSC22D2, TRIM56, COL4A1, MRC2, IER2, MARCKS, TTYH3, PRR12, MYO10, BOD1L1, NUCLEOLIN, BHLHE40, ZFC3H1, KLF4, BDP1, COL6A1, NUCB1, NOL6, PLXNA3, SAFB2, ATP13A1, JUNB, NAV3
